Paper: PMC11254672
Source: Rummagene, which extracts columns of genes from supplementary tables. Genes are given as human symbols even where the study used another organism, and not in the table's order.

Column: Table_2.xlsx-Sheet1-target
Genes (922): ABAT, ABCA1, ABCB1, ABCC1, ABCC2, ABCG1, ABCG2, ABHD14B, ACAA2, ACACA, ACCS, ACCSL, ACHE, ACP3, ACR, ACTA2, ACTB, ADAMTS4, ADIPOQ, ADORA1, ADORA2A, ADORA3, ADRA1A, ADRA1B, ADRA1D, ADRA2A, ADRA2B, ADRA2C, ADRB1, ADRB2, AGO2, AGT, AHR, AHSA1, AKR1B1, AKR1B10, AKR1C1, AKR1C2, AKR1C3, AKR1C4, AKT1, AKT2, ALOX12, ALOX5, ALPL, ALPP, AMY2A, ANPEP, AOPEP, APAF1, APOB, APOD, APOE, APP, AR, ARC, ARF1, ARF3, ARF4, ARF5, ARL1, ARL10, ARL11, ARL14, ARL16, ARL17A, ARL4A, ARL4C, ARL4D, ARL5A, ARL5B, ARL5C, ARL6, ARL9, ASRGL1, ATM, ATP10A, ATP11B, ATP11C, ATP12A, ATP13A1, ATP1A1, ATP1A2, ATP1A3, ATP1A4, ATP2A1, ATP2A2, ATP2A3, ATP2C2, ATP4A, ATP5F1B, ATP8B2, ATP8B4, ATRNL1, AZU1, B2M, B4GALT4, BACH1, BAD, BAK1, BAP1, BARD1, BATF2, BAX, BBC3, BCL2, BCL2A1, BCL2L1, BCL2L14, BCL2L2, BDH1, BDH2, BGLAP, BID, BIRC5, BLMH, BLVRB, BMP2, BOK, BTK, C1RL, C1S, C2, C2orf81, C3, C5, C5AR1, CA2, CA9, CALCR, CALM3, CAPN2, CASP1, CASP3, CASP7, CASP8, CASP9, CAT, CAV1, CBR1, CBR3, CBR4, CCL11, CCL17, CCL2, CCL27, CCL3, CCN2, CCNA2, CCNB1, CCND1, CCND3, CCNG1, CCR3, CD247, CD40LG, CD5L, CD80, CD86, CDC42, CDH1, CDK1, CDK2, CDK4, CDK7, CDK9, CDKN1A, CDKN1B, CDKN1C, CDKN2A, CDKN2D, CEBPA, CELA1, CELA2A, CELA2B, CELA3A, CELA3B, CES1, CFB, CFD, CFI, CFLAR, CHEK1, CHEK2, CHKB, CHRM1, CHRM2, CHRM3, CHRM4, CHRM5, CHRNA4, CHRNA7, CHUK, CLDN4, CMA1, CNOT1, CNOT9, COL1A1, COL2A1, COL3A1, CORIN, CPLANE2, CPQ, CPT1A, CRH, CRK, CRLF1, CRP, CSF2, CTNNA1, CTNNB1, CTRB1, CTRB2, CTRC, CTRL, CTSD, CTSG, CTSS, CTTN, CXCL1, CXCL10, CXCL11, CXCL2, CXCL8, CYCS, CYP17A1, CYP19A1, CYP1A1, CYP1A2, CYP1B1, CYP21A2, CYP2E1, CYP3A4, DAO, DBT, DCAF5, DCT, DDC, DDIT3, DECR1, DECR2, DHRS1, DHRS12, DHRS13, DHRS2, DHRS4, DHRS4L2, DHRS7B, DHRS7C, DHRSX, DIO1, DIRAS1, DIRAS2, DIRAS3, DNAJC27, DNM1L, DNMT1, DNMT3A, DPEP1, DPP4, DPYD, DRD1, DRD2, DUOX2, DUSP10, DYM, E2F1, E2F2, ECE1, EDN1, EDNRA, EGF, EGFR, EGLN1, EGR1, EIF6, ELANE, ELK1, ENPEP, EP300, EPO, EPX, ERAP1, ERAP2, ERAS, ERBB2, ERBB3, ERMP1, ERP29, ESR1, ESR2, F10, F11, F11R, F12, F2, F3, F7, F9, FABP5, FASN, FCER2, FGF2, FGFR1, FLT1, FLT4, FN1, FOLH1, FOS, FOSL1, FOSL2, FOXO3, FSHB, FYN, G6PC1, GABBR1, GABPA, GABRA1, GABRA2, GADD45A, GATA1, GCLC, GCLM, GDF15, GEM, GFAP, GGCT, GH1, GHR, GJA1, GLIS3, GOT1, GPER1, GPT, GPT2, GRIA2, GSK3B, GSR, GSTM1, GSTM2, GSTP1, GZMA, GZMB, GZMH, GZMK, GZMM, HABP2, HAS2, HERC5, HES1, HGF, HGFAC, HIF1A, HK2, HLA-A, HLA-B, HLA-C, HLA-G, HMGB1, HMGCR, HMOX1, HP, HPGD, HPN, HPR, HRAS, HSD11B1, HSD11B1L, HSD11B2, HSD17B1, HSD17B11, HSD17B13, HSD17B14, HSD17B2, HSD17B6, HSD17B8, HSD3B1, HSD3B2, HSDL2, HSF1, HSPA5, HSPB1, ICAM1, ICMT, IDO1, IDO2, IER5, IFNG, IGF1, IGF1R, IGF2, IGFBP3, IKBKB, IL10, IL13, IL17A, IL1A, IL1B, IL2, IL25, IL33, IL4, IL4I1, IL5, IL6, IMP3, INS, INSR, IRF1, ITGB2, ITGB3, ITK, JAK1, JAK2, JUN, JUP, KAT2B, KCNH2, KCNJ11, KCNK10, KDR, KEAP1, KL, KLK1, KLK10, KLK11, KLK12, KLK13, KLK14, KLK15, KLK2, KLK3, KLK4, KLK5, KLK6, KLK7, KLK8, KLK9, KLKB1, KRAS, KRT1, KYAT1, KYAT3, LARS1, LASP1, LDLR, LHB, LNPEP, LPA, LPO, LRIG1, LRRK2, LTA4H, LVRN, LYZ, MAOA, MAOB, MAP2K7, MAP3K14, MAPK1, MAPK14, MAPK3, MAPK7, MAPK8, MAPK9, MAPT, MASP1, MASP2, MBD2, MCL1, MCM5, MCM6, MDK, MDM2, MEF2A, MEF2D, MET, MGAM, MIPEP, MITF, MKI67, MMP1, MMP13, MMP2, MMP3, MMP9, MPO, MRAS, MRPS10, MRPS11, MRPS12, MRPS14, MRPS15, MRPS16, MRPS18A, MRPS18C, MRPS2, MRPS5, MRPS6, MRPS7, MRPS9, MS4A2, MST1, MT2A, MT3, MTA3, MTOR, MTRR, MTTP, MUC5B, MUC6, MYC, MYH6, NAALAD2, NAALADL1, NAALADL2, NAT1, NAT10, NCF1, NCOA1, NCOA2, NDOR1, NEK11, NF1, NFATC1, NFATC3, NFE2L2, NFKB1, NFKBIA, NKX3-1, NLN, NLRP3, NME1, NOS1, NOS2, NOS3, NOTCH1, NOX4, NOX5, NPEPPS, NPM1, NPPA, NPS, NPSR1, NQO1, NR1I2, NR1I3, NR3C1, NR3C2, NRAS, ODC1, OLR1, OPRD1, OPRM1, OTOGL, OVCH1, P4HB, PAH, PARK7, PARP1, PARP4, PAX5, PCK1, PCNA, PCOLCE, PDCD1, PDE3A, PDE4B, PDLIM3, PEBP1, PECR, PGAM1, PGAM5, PGR, PIK3CA, PIK3CB, PIK3CD, PIK3CG, PIK3R1, PIM1, PINK1, PKD2, PKIA, PLA2G4A, PLAT, PLAU, PLB1, PLG, PLSCR1, PNPO, POLD1, PON1, POR, PPARA, PPARD, PPARG, PPARGC1A, PPARGC1B, PPP1R14A, PRDX1, PRDX2, PRKAA1, PRKAA2, PRKAB1, PRKCA, PRKCB, PRKCD, PRKCE, PRKCG, PRKCZ, PRNP, PROC, PROZ, PRSS1, PRSS12, PRSS21, PRSS22, PRSS27, PRSS3, PRSS33, PRSS36, PRSS37, PRSS38, PRSS48, PRSS50, PRSS53, PRSS54, PRSS55, PRSS57, PRSS58, PRSS8, PRTN3, PRUNE1, PSMA1, PSMA3, PSMA4, PSMA5, PSMA6, PSMA7, PSMA8, PSMB1, PSMB10, PSMB11, PSMB2, PSMB4, PSMB5, PSMB6, PSMB7, PSMC1, PSMC2, PSMC3, PSMC4, PSMC5, PSMC6, PSMD1, PSMD10, PSMD11, PSMD12, PSMD13, PSMD14, PSMD2, PSMD3, PSMD4, PSMD5, PSMD6, PSMD7, PSMD8, PSMD9, PSME1, PSME2, PSME3, PSME4, PSMF1, PTEN, PTGER3, PTGR2, PTGS1, PTGS2, PTK2, PTN, PTPN11, PTPN6, PXDN, PXDNL, RAB11A, RAB11B, RAB14, RAB25, RAB2A, RAB2B, RABL2A, RABL2B, RAC1, RAC2, RAC3, RAD51, RAD9A, RAF1, RALA, RALB, RAP1A, RAP1B, RAP2A, RAP2B, RAP2C, RASA1, RASD1, RASD2, RASGRF1, RASL10A, RASL11A, RASL11B, RASL12, RASSF1, RB1, RBM45, RBPJ, RBX1, RDH10, RDH11, RDH12, RDH13, RDH14, RDH16, RDH5, RDH8, RELA, REM1, REM2, REN, RERG, RERGL, RHEB, RHEBL1, RHOA, RHOB, RHOBTB1, RHOBTB2, RHOBTB3, RHOC, RHOD, RHOF, RHOG, RHOH, RHOJ, RHOQ, RHOU, RHOV, RIT1, RIT2, RND1, RND2, RND3, RNPEP, RNPEPL1, ROS1, RPL17, RPS11, RPS13, RPS14, RPS15, RPS15A, RPS16, RPS18, RPS2, RPS20, RPS23, RPS27A, RPS29, RPS3, RPS5, RPS9, RPSA, RRAD, RRAS, RRAS2, RUNX1T1, RUNX2, RUNX3, RXRA, S100A8, S100B, SCD, SCN5A, SDR16C5, SDR9C7, SELE, SELP, SERPINE1, SIRT1, SKP1, SKP2, SLC12A2, SLC16A10, SLC2A1, SLC2A4, SLC3A2, SLC5A2, SLC6A1, SLC6A11, SLC6A12, SLC6A13, SLC6A15, SLC6A16, SLC6A17, SLC6A18, SLC6A19, SLC6A2, SLC6A20, SLC6A3, SLC6A4, SLC6A5, SLC6A7, SLC6A8, SLC6A9, SLC7A1, SLC7A5, SLC7A8, SLCO1B1, SLCO1B3, SLPI, SMAD2, SMAD3, SNAI1, SNCA, SOAT1, SOAT2, SOD1, SOD2, SOD3, SPP1, SQSTM1, SRC, SREBF1, ST14, STAT1, STAT3, STAT4, STIP1, SULT1E1, SYT1, TAGLN2, TAT, TBXA2R, TBXAS1, TDO2, TDP1, TDRD7, TECTA, TEP1, TFAM, TFF1, TFR2, TFRC, TGFB1, TGFB1I1, TGM2, TH, THBD, THOP1, TIGAR, TIMP1, TJP1, TMPRSS11A, TMPRSS11B, TMPRSS11D, TMPRSS11E, TMPRSS11F, TMPRSS12, TMPRSS13, TMPRSS15, TMPRSS2, TMPRSS3, TMPRSS4, TMPRSS5, TMPRSS6, TMPRSS7, TMPRSS9, TNF, TNFAIP3, TNFRSF10A, TNFRSF10B, TNFRSF1B, TNFSF11, TOP1, TOP2A, TP53, TPH1, TPH2, TPO, TPP2, TPSAB1, TPSD1, TPSG1, TRAF6, TRHDE, TRPM2, TWIST1, TYMS, TYR, TYRP1, TYW1, UBA52, UBB, UBC, UBE3A, UCP1, UGT1A1, UGT1A3, UGT1A5, UMPS, VCAM1, VDAC1, VEGFA, VIM, VWCE, WARS1, WARS2, WDR7, XDH, XIAP, ZFHX3

Column: Table_3.xlsx-Sheet1-Donor
Genes (8): C2, C3, C4A, C5, C6, C7, HMX1, RLN2
